Gene lists read by software from the paper's tables and supplementary files (Rummagene). Names were converted to human gene symbols, whatever the organism studied; row order is not kept.

Genes (18): ALB ABCB11 IL6 IL10 KRT7 SLC51B GAPDH SLC51A SOX9 SLC10A1 KRT19 CYP3A4 COL1A1 ABCB4 PROM1 ACTA2 TIMP1 IL4
Column: CPR-58-e70033-s001.docx-0-gene_name

Paper: PMC12414634
